Paper: PMC11606077
Gene lists read by software from the paper's tables and supplementary files (Rummagene). Names were converted to human gene symbols, whatever the organism studied; row order is not kept.

Column: 13058_2024_1928_MOESM2_ESM.xlsx-Bin-Table_S1_The_SMR_and_HEIDI_test_results_for_genes_expression_and_breast_cancer_in_immature_and_naïve_B_cel
Genes (11): ELP5 PILRB NSUN4 MDM4 L3MBTL3 RPS18 GDI2 ATG10 ARL17B RPL13 RPLP2

Column: 13058_2024_1928_MOESM2_ESM.xlsx-Bmem-Table_S2_The_SMR_and_HEIDI_test_results_for_genes_expression_and_breast_cancer_in_memory_B_cell
Genes (11): CPNE1 L3MBTL3 RPLP2 RPS18 YBEY ELP5 RPL13 IFITM2 PILRB PLTP MDM4

Column: 13058_2024_1928_MOESM2_ESM.xlsx-CD4nc-Table_S3_The_SMR_and_HEIDI_test_results_for_genes_expression_and_breast_cancer_in_CD4_naïve_and_central_memory_T_cell
Genes (59): COMMD6 CPNE1 RGS19 CRHR1 GPX1 KLHL27 TSPO HLA-DQA2 DAP3 HLA-DOB SLC22A5 F5 NIT2 XKR9 L3MBTL3 GDI2 VAMP2 CALR RPS18 BTN2A1 POLR2J FAAH DENND10 ELP5 MAN2C1 MYO5C ZDHHC24 FAM241A MRPL48 SIVA1 OTULINL GCAT HLA-DQA1 SARS2 ZBTB38 PXYLP1 MAP2K1 ATG10 HSP90AA1 MRPL42 COG5 LRRC37A2 MRPS18C RPL13 NSUN4 PILRB RRP1B ADCY3 SCAMP3 TNNT3 IMP3 TNFSF10 GBA1 EEF1AKMT2 CTSA POMC CDC7 GTF3A MDM4

Column: 13058_2024_1928_MOESM2_ESM.xlsx-CD4et-Table_S4_The_SMR_and_HEIDI_test_results_for_genes_expression_and_breast_cancer_in_CD4_T_cells_with_an_effector_memory_or_central_memory_phenotype
Genes (15): ELP5 EXOC3 TXK GDI2 RPL13 PILRB OCEL1 IFITM2 XBP1 L3MBTL3 CPNE1 RPS18 MRPS18C TSPO MDM4

Column: 13058_2024_1928_MOESM2_ESM.xlsx-CD8nc-Table_S6_The_SMR_and_HEIDI_test_results_for_genes_expression_and_breast_cancer_in_CD8_naïve_and_central_memory_T_CD8NC_cells
Genes (25): CPNE1 MRPL42 VAMP2 IFITM2 CRHR1 NUP107 COG5 XCL1 SCAMP3 MDM4 TSPO ELP5 ATG10 MRPS18C GDI2 TRAPPC2L RPS18 EXOC3 FAM241A L3MBTL3 EEF1AKMT2 PILRB SURF1 POMC RPL13

Column: 13058_2024_1928_MOESM2_ESM.xlsx-CD8et-Table_S7_The_SMR_and_HEIDI_test_results_for_genes_expression_and_breast_cancer_in_CD8_T_cells_with_an_effector_memory_phenotype
Genes (34): RPLP2 PLTP NUP107 RPS18 COG5 GNAQ AKAP13 MRPS18C MDM4 GCHFR L3MBTL3 CPNE1 CMSS1 HLA-DQA2 TCF25 EEF1AKMT2 ELP5 MC1R HLA-DOB NSUN4 EXOC3 MPI SCAMP3 NIT2 POLR2J GDI2 PILRB EMB POMC MRPL42 EPS8L2 XCL2 RPL13 CDC14A

Column: 13058_2024_1928_MOESM2_ESM.xlsx-CD8s100b-Table_S8_The_SMR_and_HEIDI_test_results_for_genes_expression_and_breast_cancer_in_CD8_T_cells_with_expression_of_S100B
Genes (12): EXOC3 ELP5 CDC42 XBP1 RPS18 PILRB RPL13 MDM4 XCL1 IFITM2 HLA-DQA2 H1-0

Column: 13058_2024_1928_MOESM2_ESM.xlsx-MONOc-Table_S10_The_SMR_and_HEIDI_test_results_for_genes_expression_and_breast_cancer_in_classical_monocytes
Genes (9): IFITM3 TSPO EIF5A APOBEC3B YBEY APOBEC3A ELP5 TNNT1 RPS18

Column: 13058_2024_1928_MOESM2_ESM.xlsx-NK-Table_S12_The_SMR_and_HEIDI_test_results_for_genes_expression_and_breast_cancer_in_natural_killer_cell
Genes (12): YBEY FES IFITM2 RPL13 RPLP2 RPS18 ELP5 PILRB HLA-DQA1 IFITM3 BTN3A2 XCL2

Column: 13058_2024_1928_MOESM2_ESM.xlsx-NKr-Table_S13_The_SMR_and_HEIDI_test_results_for_genes_expression_and_breast_cancer_in_NK_recruiting_NKR_cell
Genes (33): POMC CPNE1 PARP8 FES YBEY SCAND1 ATG10 RMDN3 GDI2 MRPS18C TCF25 EXOC3 RPL13 NUDT14 XCL2 MC1R CIB1 ATM L3MBTL3 CDC42 COG5 CDC14A NSUN4 LRRC37A2 ELP5 CALR RPS18 PLTP IFITM3 MDM4 PILRB CTSF TRAM1

Column: 13058_2024_1928_MOESM2_ESM.xlsx-Significant_genes-Table_S15_Genes_associated_with_breast_cancer_in_different_immune_cell_types_FDR_0_05_and_Pheidi_0_05
Genes (102): GPX1 CRHR1 NUDT14 RRP1B ELP5 GNAQ KLHL27 CALR EXOC3 ZBTB38 GCAT ARL17B COMMD6 L3MBTL3 DENND10 APOBEC3B MAP2K1 MC1R APOBEC3A TCF25 TNFSF10 MAN2C1 DAP3 BTN2A1 KCNN4 HLA-DQA2 HSP90AA1 SURF1 GCHFR FAM241A BTN3A2 AKAP13 EPS8L2 TSPO RMDN3 OTULINL TRAM1 RPLP2 SCAMP3 PARP8 CPNE1 CMSS1 ZDHHC24 IFITM3 ATG10 IMP3 MRPL48 POLR2J MRPL42 MYO5C GDI2 TNNT3 VAMP2 F5 NIT2 CIB1 CTSA SIVA1 MRPS18C TRAPPC2L TNNT1 H1-0 OCEL1 ADCY3 IFITM2 SLC22A5 PLTP PILRB RGS19 YBEY RPS18 SCAND1 CDC42 NUP107 COG5 XBP1 GTF3A PXYLP1 LRRC37A2 CDC7 MDM4 HLA-DOB FES XCL1 EIF5A XKR9 XCL2 TXK ATM MPI CTSF GBA1 LGALS1 POMC CDC14A SARS2 RPL13 HLA-DQA1 FAAH EMB EEF1AKMT2 NSUN4

Column: 13058_2024_1928_MOESM2_ESM.xlsx-horizontal_pleiotropy-Table_S16_The_association_between_genetic_variants_and_adjacent_genes
Genes (36): CDC14A NSUN4 YBEY HLA-DQA2 HLA-DOB MRPL42 FAM241A IMP3 FAAH POMC RPL13 RMDN3 GNAQ KCNN4 GDI2 ATG10 MAN2C1 MDM4 ELP5 RGS19 TNFSF10 CTSA GCHFR TNNT3 SCAND1 ZBTB38 EEF1AKMT2 MRPS18C AKAP13 S100B L3MBTL3 CPNE1 CDC7 PILRB RPS18 HLA-DQA1

Column: 13058_2024_1928_MOESM2_ESM.xlsx-horizontal_pleiotropy-Unnamed_1
Genes (178): ZNF644 CTSA CDC14A NSUN4 TNNT3 CTU2 CLEC10A EHMT2 AKAP13 TNFSF10 CYBA LKAAEAR1 SLC16A11 RBM39 SLC12A9 RMDN3 POMC LIN54 MRPS18C ATG10 HSD17B8 PILRA DNTTIP1 RPP25 SLC12A5 FAAH SNAI3 PILRB PCIF1 KCNN4 HLA-DMB PSMB8 GCHFR HLA-DOB ACADVL ELP5 AP1AR FGF7 ZBTB22 TSC22D4 SKIC2 RGS19 RING1 WHR1 EEF1AKMT2 ZNF227 POP7 CCDC32 CDC7 HLA-DPA1 FBH1 CHP1 SRP14 VARS1 DVL2 ITPR3 YBEY ACSS2 KNSTRN AP4M1 LAMTOR4 TIFA HLA-DPB1 ZNHIT1 IMP3 MEPCE MVD DEF8 ZBED8L HLA-DRA CDK10 CPNE7 PTCD1 ABRAXAS1 CD40 S100B SMIM29 LHPP KIAA0753 ZKSCAN1 ZSWIM1 HLA-DQB2 CPSF4 CTC1 HLA-DQA1 NUDT3 COQ2 GNAQ CPNE1 PPT2 STAG3 CLIC1 PROCR PBX2 DNAJC17 HLA-DQA2 RPS18 BUD31 BRD2 ZNF224 UQCRH EIF6 STIL ZCWPW1 DSTYK DIP2A DLGAP4 HERPUD1 PFAS TFR2 HLA-DRB1 SRRT PHF1 FAM241A LACTB2 RBBP5 CDT1 VPS52 MMP24OS UQCC1 MOSPD3 TRAM1 TAPBP B3GALT4 SOCS2 AP1S1 MDM4 L3MBTL3 GJC3 BAK1 ZNF789 GDI2 ARPC1B HLA-DQB1 RGL2 TMEM107 SPG7 MRPL42 C2 TRPC4AP HLA-DRB5 TCF25 MCM7 ZNF3 CEP250 SCD5 MAN2C1 TRPM7 ZBTB38 TMEM102 UFSP1 ALPK1 LURAP1 COL11A2 TP53INP2 UROS CCDC17 RPS23 RPL13 TRAPPC2L SYNGAP1 DAXX SPATA33 CLDN7 PRKCQ SCAND1 SPINT1 MC1R MT2A GNB2 TAF6 PSMB9 ENOPH1 CCDC163 OPRL1 TAP1 TNK1 NCOA6

Column: 13058_2024_1928_MOESM2_ESM.xlsx-horizontal_pleiotropy-Unnamed_8
Genes (198): GNAQ CYBA PFAS TAP1 IMP3 CEP250 NCOA1 RING1 ALPK1 L3MBTL3 MEPCE RPP25 HLA-DQA1 BBS2 B3GALT4 TAF6 AP4M1 BRD2 MRPS18C PRKCQ PSMB9 ADCY3 MC1R PHF1 RPS18 EFR3B ELP5 POP7 CLDN7 RBBP5 FBH1 CDK10 TAPBP SLC12A5 HLA-DPA1 CD40 ZNF3 TCF25 PILRA RBM39 TNFSF10 CDC14A ZNF789 KIAA0753 UROS POMC RPS23 WHR1 GCHFR CTSA HLA-DOB MAST2 CCDC163 CPNE1 PFDN6 NSUN4 COQ2 DNTTIP1 PSMB8 MOSPD3 C2 AKR1A1 TMEM107 CTU2 SNAI3 SIN3A FAM241A ACADVL NCOA6 YBEY TASOR2 DLGAP4 LURAP1 AP1AR TIFA ZNF224 SPINT1 LHPP LAMTOR4 SOCS2 PTCD1 ATG10 MAN2C1 PCIF1 DSTYK SRRT TNK1 PBX2 TRAPPC14 KNSTRN ABRAXAS1 CCDC17 ITPR3 MDM4 SCAND1 CPNE7 MCM7 DNAJC17 CTC1 DEF8 CLIC1 SLC16A11 KCNN4 TSC22D4 ZNHIT1 EEF1AKMT2 ASB13 RGS19 FAAH VPS52 ZBTB22 TNNT3 UQCRH ZBTB38 PILRB EIF5A DAXX AP1S1 TRPC4AP SPATC1L EHMT2 SRP14 PTPN9 NUDT3 LIN54 UQCC1 SPG7 TRAM1 FGF7 SCD5 TRAPPC2L XKR9 EIF6 HLA-DQB2 RGL2 STIL MMP24OS SLC12A9 UFSP1 RPL13 SYNGAP1 LACTB2 HLA-DQB1 ZSWIM1 HLA-DRA GDI2 ARPC1B SMIM29 CPSF4 HLA-DRB1 PRMT2 VARS1 TFR2 DVL2 ZCWPW1 GPC2 HLA-DMB HLA-DQA2 CLEC10A COPS6 ENOPH1 PROCR MRPL42 MVD HLA-DRB5 ZNF644 SPATA33 GNB2 OPRL1 SKIC2 RMDN3 ZBED8L AKAP13 TRPM7 CDT1 ZNF227 LKAAEAR1 TMEM102 MT2A CDC7 TP53INP2 CCDC32 HERPUD1 HLA-DPB1 BAK1 ACSS2 COL11A2 CHP1 S100B TP53 PIK3R3 PPT2 BUD31 GJC3 HSD17B8 DIP2A STAG3 ZKSCAN1

Column: 13058_2024_1928_MOESM2_ESM.xlsx-Drug_targets-Table_S17_Druggability_of_genes_potentially_causally_associated_with_breast_cancer
Genes (5): ZBTB38 MDM4 L3MBTL3 TNFSF10 KCNN4
